Gene lists read by software from the paper's tables and supplementary files (Rummagene). Names were converted to human gene symbols, whatever the organism studied; row order is not kept.

Genes (9): GAPDH MBD2 SMUG1 DNMT1 MBD4 ZBTB4 DNMT3B UNG MECP2
Column: 12010_2025_5465_MOESM1_ESM.docx-0-Gene_Symbol

Genes (15): ZBTB38 TET1 DNMT1 MBD4 ZBTB4 DNMT3B TDG NTHL1 MBD2 MECP2 ZBTB33 UHRF2 DNMT3A TET3 UNG
Column: 12010_2025_5465_MOESM1_ESM.docx-1-DEGs

Genes (18): NEIL1 DNMT3B ZBTB33 TET2 SMUG1 UHRF2 DNMT1 TET1 MBD1 DNMT3A ZBTB4 MBD2 TET3 MBD3 UNG TDG MBD4 NTHL1
Column: 12010_2025_5465_MOESM1_ESM.docx-2-Unnamed_0

Genes (305): SLC33A2 FAM89B CLIC5 REX1BD RPS6KA6 KCNK7 NHSL2 IFI27L2 BBLN SSTR5 PPP1R16A PRR22 FTO MTX3 KRABD2 SIGIRR MRPL12 POMC GABRR2 CRACD TMEM160 DPM3 FITM1 WASHC2C TGFBR3L MYLK3 PTPRCAP SLC12A6 PRR7 MMP17 MRPL41 GPHRB PPDPF NCR3LG1 EGFL7 CHADL P2RY1 PPP1R14A EVA1B MTLN EFR3B ZBED6 MGMT CCDC85A PHLDA2 SPATA2L MESP1 TSPO NEU3 EIF4A1 NHERF2 NTHL1 NDUFS8 RTN4R NBL1 CIMAP1D CTSD ZNF358 RAB5B SMAD1 ALKBH7 BAD PRRX2 CLDND2 KLHL11 METTL24 MYZAP ADISSP TMEM121 PLSCR4 BIRC7 HECTD2 PPM1E ZSCAN23 PREX2 PAQR3 VN1R1 FAT4 MIIP NDUFA11 COX6A2 KLHL28 ZC3H11B DNAJC24 HRH2 ZDBF2 SDF2L1 ELF1 ETFB ERV3-1 PDE3B TPSB2 ZC3HAV1L FRRS1 ZNF524 GPX1 BOLA2B P2RX7 TNNI2 CHLSN GADD45G TCP11L2 GALK1 PNMT FBXL15 MCRIP1 NANOS3 LBH INAFM1 ZNF26 MBD3 B3GNT8 NPDC1 RELL1 PGAM2 ATP1B4 CLIC3 GOLGA8R DPP7 MACROD1 RSKR TEDC1 MZT2B DSC1 SMIM17 DOK7 MT2A ROMO1 ASB15 ANTKMT SRGAP2B AGPAT2 CNFN RNPC3 SLC5A4 HSPB1 ZNHIT2 ANKRD44 TRAPPC6A SELENOM ELANE MAP1LC3A DYNC2I2 ADAP1 GOLGA8M ATAD3A JOSD2 MCRIP2 TSSC4 NME3 ZNF737 RNF208 CASP8AP2 RASSF7 SCN8A ZNF728 CERS1 AVPR1A SMCR8 POLR2L MRTFB ST8SIA6 ZNF107 TWF2 ZNF366 NOXA1 DDX47 NUDT14 FGF11 C1QTNF12 MRPL55 B3GALNT2 LRRC24 SCAND1 ZNF628 MZT2A S1PR4 SLC4A7 PLEKHM3 GCNT4 GAMT CRIP2 SAC3D1 ENDOG MICU3 FNDC10 ZNF578 NAPRT PITPNB KLHL33 APOE CYSLTR2 CITED4 RANBP3L NFAT5 PCP2 CKB SLC75A1 TNFRSF4 RGS7BP ZNF593 NUDT8 NDUFB7 ARHGDIG SRGAP2C SLX9 MPG ACAD11 PAXX NAA38 MIF SLC16A11 CD7 RAMP1 CRACR2B DGCR6L ACER2 SLC39A4 RPL36 LNPEP C8G DOHH CAPN3 ZNF699 HBA2 CCDC85B IGFBP6 EBLN2 SLC25A10 CDKL5 WDR17 CLEC4G MT3 HTR4 SNCG SULT1C4 RPUSD1 FOXS1 CCDC124 UCN PLAC9 ZNF23 HAGHL TBX20 TSR3 FAM174C SLX4IP PTRH1 MIGA1 MICOS13 COMTD1 ISOC2 HSPBP1 RPS28 GOLGA8N NDUFS7 GLYR1 CIMAP1B SSPN KANTR CPTP CASS4 VMO1 ARL2 ALG11 HBA1 CRIP1 DDX6 SOX18 FUOM CLDN5 ITGB3 GADD45GIP1 SCHIP1 AURKAIP1 ELOB GNG8 METTL26 LRRC70 ANGPTL4 GNB1L ZDHHC20 TPSAB1 SMIM1 EXOSC4 ISG15 C12orf57 IRF7 UQCC3 RHPN1 MMP23B PITX3 GPT WNT6 TAS2R5 HES4 LAGE3 CFD ITGA4 ANGPT1 GCHFR MANEA PDPR LAMTOR4 ATP5F1D
Column: 12010_2025_5465_MOESM3_ESM.xlsx-Sheet1-name

Paper: PMC12894141
